Paper: PMC5012044
Source: Rummagene, which extracts columns of genes from supplementary tables. Genes are given as human symbols even where the study used another organism, and not in the table's order.

Column: 13229_2016_Article_102.nxml--Subject
Caption: IQ difference between each individual with ASD and the matched control subject was ± **1**  Demographic and cognitive characteristics of the participantsVerbalC1C2C3C4C5C6C7C8C9C10C11C12C13C14C15
Genes (10): C12orf57, C2, C3, C4A, C5, C6, C7, C9, PLAC8, SUPT20H
